Paper: PMC9681083
Gene lists read by software from the paper's tables and supplementary files (Rummagene). Names were converted to human gene symbols, whatever the organism studied; row order is not kept.

Column: pone.0277893.s006.xlsx-Sheet1-Unnamed_0; pone.0277893.s010.docx-0-Gene
Caption: genes. Nucleotide sequences of the primers (Life Technologies) used for qRT-PCR were listed in **S1 Table**  The sequence of primers used for q-PCR.(XLSX)  Click here for additional data file
Genes (10): ABCA3, C1RL, BCL2, HPRT1, LRRC25, NOXA1, RASAL1, SULF2, IL6, CDK2

Column: pone.0277893.s009.xlsx-Sheet1-Gene_ID
Caption: the deferentially expressed target genes of 0.125 μM FD268-treated and 0.5 μM FD268-treated group (**S4 Table**)  Target genes identified by overlapping the deferentially expressed of 0.125 μM FD268-treated and 0.5 μM FD268-treated group.(XLSX)  Click here for additional data file
Genes (59): SYT15, ZDHHC23, C1RL, KRT12, SRCIN1, RGS9, EML5, PCDHGB6, ZNF844, FCGR2B, LRRC25, TRIM72, ALDH3A1, WDR38, NOXA1, FBXO24, MYLK4, MED12L, FBXL8, UNC13A, SLC5A11, SULF2, WDR97, USP18, CRYBG2, SYT15B, KCNJ15, FOLR3, BEAN1, TDRD6, GHRL, ABCA3, CCDC92, NHERF2, GCM1, KLF2, C16orf46, IGFBP6, MEST, RHOB, MYOM1, RASAL1, SEMA3A, TBC1D3D, IL6, ALDH2, TMPRSS13, CDCP1, FGL2, ADAMTS10, ABHD14A-ACY1, PCOLCE, CHRNB2, TSTD1, PCDH7, CDH23, FNDC7, ZMYND15, TMCC3

Column: pone.0277893.s009.xlsx-Sheet1-Symbol
Genes (59): ZMYND15, MYOM1, KCNJ15, GCM1, MED12L, PCDHGB6, ALDH2, TDRD6, USP18, SRCIN1, RHOB, RGS9, NHERF2, MYLK4, ABHD14A-ACY1, ADAMTS10, NOXA1, TRIM72, SYT15, ALDH3A1, CCDC92, WDR38, CDH23, FBXL8, ZDHHC23, SLC5A11, MEST, TBC1D3D, KLF2, EML5, LRRC25, FCGR2B, UNC13A, SULF2, PCOLCE, CHRNB2, BEAN1, CRYBG2, FNDC7, IL6, ZNF844, IGFBP6, GHRL, TSTD1, RASAL1, PCDH7, KRT12, H3C4, FOLR3, SEMA3A, C16orf46, FGL2, TMPRSS13, FBXO24, WDR97, C1RL, CDCP1, ABCA3, TMCC3
